Source: Rummagene, which extracts columns of genes from supplementary tables. Genes are given as human symbols even where the study used another organism, and not in the table's order.

Genes (9): ANPEP CAT GPR68 MYH7B GPR180 FUT3 POLR1H CDK1 IMPG2
Column: BMRI2018-4761064.nxml--Gene_symbol
Caption: comprising 422 upregulated genes and 246 downregulated genes. The key DEGs are displayed in **Table 1**  Key differentially expressed genes (DEGs) obtained from GSE87374ZNRD1CDK1MYH7BGPR68CATFUT3IMPG2GPR180ANPEP

Paper: PMC5937522
